Paper: PMC8339687
Source: Rummagene, which extracts columns of genes from supplementary tables. Genes are given as human symbols even where the study used another organism, and not in the table's order.

Column: EMBR-22-e52785-s009.xlsx-Table_EV3-Table_EV3_List_of_qPCR_probes_primers
Caption: Table EV3  Click here for additional data file
Genes (22): ACTA2 AGR2 CCN2 CDC73 CDH1 CEACAM5 COL1A1 COL5A1 EZH1 EZH2 FN1 GAPDH GPR83 KLK4 MMP7 MUC5AC MUC5B NANOG RPS26 SNAI1 SOX2 SUZ12

Column: EMBR-22-e52785-s015.xlsx-Dataset_EV2-Unnamed_2
Caption: processes, endoplasmic reticulum stress, unfolded protein response and ECM deposition (Fig 2C–E and Dataset **EV3**)  Dataset EV2  Click here for additional data file
Genes (1123): A2M AARS1 ABHD14B ACAN ACAT2 ACLY ACO1 ACOT7 ACTA1 ACTG1 ACTN1 ACTN4 ACTR1A ACTR2 ACTR3 ADAM10 ADAM15 ADAM17 ADAM19 ADAM9 ADGRG6 ADH5 ADM ADSL ADSS2 AEBP1 AGFG1 AGR2 AGRN AHCY AHNAK AHNAK2 AHSA1 AIMP1 AIMP2 AK2 AKAP12 AKR1A1 AKR1B1 AKR1B10 AKR1C1 AKR1C2 AKR1C3 ALCAM ALDH1A1 ALDH3A1 ALDOA ALDOC ALYREF AMBP AMIGO2 ANGPT1 ANGPTL2 ANKFY1 ANP32A ANP32B ANTXR1 ANXA1 ANXA2 ANXA5 ANXA6 AP1M1 AP2A1 AP2A2 AP2B1 AP2M1 APEH APEX1 API5 APLP1 APLP2 APOC3 APOE APP ARCN1 AREG ARF3 ARHGAP1 ARHGDIA ARL3 ARPC1B ARPC2 ARPC3 ARPC4 ARPC5 ASPH ATIC ATOX1 ATP5F1B ATP6AP1 ATP6AP2 ATP6V1A ATP6V1B2 ATP6V1C1 ATRN ATXN10 AXL B2M B3GAT3 B4GALT1 B4GAT1 BAG2 BAG3 BASP1 BAX BCAM BCCIP BGN BID BLMH BLVRA BLVRB BMP1 BOLA2 BTD BTF3 BUB3 BZW1 C19orf33 C1QBP C1R C1S C3 C5 CA12 CACYBP CAD CALD1 CALR CALU CAND1 CANT1 CAP1 CAPG CAPN1 CAPN2 CAPNS1 CAPRIN1 CAPZA1 CAPZA2 CAPZB CARHSP1 CARS1 CAST CAVIN1 CBR1 CBX1 CBX3 CCBE1 CCDC80 CCN1 CCN2 CCT2 CCT3 CCT4 CCT5 CCT6A CCT7 CCT8 CD109 CD248 CD44 CD59 CDC37 CDH13 CDH2 CDH4 CDV3 CEMIP CFD CFH CFL1 CFL2 CGB2 CHGB CHID1 CHORDC1 CIAPIN1 CLEC11A CLEC3B CLIC1 CLIC4 CLNS1A CLSTN1 CLTA CLTB CLTC CLU CMBL CMPK1 CNBP CNDP2 CNN3 CNOT12 CNPY2 CNTN1 COA6 COCH COL12A1 COL18A1 COL1A1 COL1A2 COL3A1 COL4A1 COL4A2 COL5A1 COL5A2 COL6A1 COL6A2 COL6A3 COL7A1 COL8A1 COPA COPB1 COPB2 COPE COPG1 COPS2 COPS3 COPS4 COPS5 COPZ1 CORO1B CORO1C COTL1 COX5B COX6B1 CP CPE CPLX2 CPPED1 CRIM1 CRIP1 CRK CRYZ CSDE1 CSE1L CSF1 CSGALNACT1 CSPG4 CSRP1 CST3 CSTB CTBS CTHRC1 CTNNA1 CTPS1 CTSA CTSB CTSC CTSD CTSK CTSL CTSS CTSZ CTTN CUTA CXCL5 CYCS CYRIB DAG1 DARS1 DBI DBN1 DBNL DCN DCPH1 DCTN2 DCTPP1 DDAH1 DDB1 DDT DDX1 DDX19B DDX21 DDX39A DDX39B DDX6 DENR DFFA DHX9 DIAPH1 DKK1 DKK3 DNAJA1 DNAJC9 DPP3 DPP9 DPY30 DPYSL2 DSG2 DSTN DTD1 DUT DYNC1H1 DYNC1I2 DYNC1LI1 DYNC1LI2 DYNLL1 ECM1 EDF1 EEF1A1 EEF1B2 EEF1D EEF1G EEF2 EFEMP1 EFEMP2 EFHD2 EFNA1 EFNA5 EFTUD2 EGFR EHD1 EHD2 EIF1 EIF2A EIF2S1 EIF2S2 EIF2S3 EIF3A EIF3B EIF3C EIF3E EIF3F EIF3G EIF3H EIF3I EIF3J EIF3K EIF3L EIF3M EIF4A1 EIF4B EIF4G2 EIF5A EIF6 ELOC EMD EMILIN1 ENO1 ENO2 ENOPH1 ENPP2 EPB41L2 EPHB2 EPRS1 ERAP1 ERH ERO1A ERP29 ERP44 ESD ETF1 EXT1 EXT2 EZR FABP5 FAM107B FASN FAT1 FBLN1 FBLN2 FBLN5 FBN1 FBN2 FCGBP FDPS FERMT2 FGA FH FKBP10 FKBP1A FKBP2 FKBP3 FKBP4 FLII FLNA FLNB FLNC FN1 FNTA FSCN1 FST FSTL1 FSTL3 FUBP1 FUCA2 FUS FXYD2 G3BP1 G6PD GAA GALM GALNS GALNT10 GALNT2 GALNT5 GANAB GAPDH GART GAS6 GBA1 GBE1 GCLC GCLM GCNT3 GDI1 GDI2 GFPT1 GGCT GGH GLA GLB1 GLO1 GLOD4 GLRX GLRX3 GM2A GMFB GMPS GNB2 GNPDA1 GNPTG GNS GOLM1 GORASP2 GOT1 GPC1 GPI GPS1 GRB2 GRN GSN GSPT1 GSTO1 GSTP1 H1-2 H2AC14 H2BC15 HARS1 HAT1 HDGF HDGFL3 HDLBP HEBP2 HEXA HEXB HINT1 HK1 HLA-C HMGA1 HMGB1 HMGCS1 HNRNPA1 HNRNPA2B1 HNRNPA3 HNRNPAB HNRNPC HNRNPD HNRNPDL HNRNPF HNRNPH1 HNRNPH3 HNRNPK HNRNPL HP1BP3 HPCAL1 HPRT1 HSP90AA1 HSP90AB1 HSP90B1 HSPA13 HSPA1B HSPA2 HSPA4 HSPA4L HSPA5 HSPA6 HSPA8 HSPA9 HSPB1 HSPBP1 HSPD1 HSPE1 HSPG2 HSPH1 HTRA1 HUWE1 HYOU1 HYPK IARS1 IDH1 IGBP1 IGF2 IGF2R IGFBP2 IGFBP3 IGFBP4 IGFBP5 IGFBP6 IGFBP7 IL18 ILF2 ILF3 IMPA1 IMPDH2 INA INF2 INHBA INS INSL4 IPO4 IPO5 IPO7 IPO9 IQGAP1 ISLR ITGB1 ITGBL1 ITM2B ITPA JAG1 JPT1 JUP KARS1 KHDRBS1 KHSRP KIF23 KIF5B KLC1 KPNA2 KPNA3 KPNA4 KPNB1 KRT18 KTN1 KYNU LAMA4 LAMA5 LAMB1 LAMB2 LAMC1 LAMC2 LAMTOR5 LAP3 LARP1 LASP1 LDHA LDHB LDLR LGALS1 LGALS3 LGALS3BP LGMN LIPA LMAN2 LMNA LMNB1 LMNB2 LOX LOXL2 LPP LRP1 LRP8 LRRFIP1 LSM2 LSM5 LTA4H LTBP1 LTBP2 LTBP3 LTBP4 LUM LXN MACF1 MAGED2 MAGOHB MAMDC2 MAN1A1 MAN2A1 MANBA MANF MAP1B MAP2K1 MAP4 MAPK1 MAPK14 MAPRE1 MARCKS MASP1 MAT2A MATN2 MATN3 MCFD2 MCM2 MCM3 MCM4 MCM5 MCM6 MCM7 MDH1 MDH2 ME1 MESD MET METAP2 MFAP4 MFGE8 MGAT2 MGAT5 MIF MINPP1 MMP1 MMP2 MMP3 MMP7 MRC2 MSN MTHFD1 MTPN MUC5AC MUC5B MVD MVP MYH9 MYL12A MYL6 NAA10 NAA25 NACA NAE1 NAGK NAGLU NAMPT NANS NAP1L1 NAP1L4 NAPA NARS1 NASP NDRG1 NEDD8 NENF NEO1 NES NEU1 NHERF1 NIBAN2 NID1 NID2 NIT2 NLN NME1 NME2 NMT1 NONO NPC2 NPEPL1 NPEPPS NPM1 NPM3 NPTX1 NPTXR NQO1 NRBP1 NRCAM NRDC NRP1 NRP2 NSFL1C NT5C2 NT5DC1 NT5E NTS NUCB1 NUCB2 NUCKS1 NUCLEOLIN NUDC NUDT5 NUP37 NUTF2 OGA OLA1 OLFML3 OS9 OSBP OTUB1 P3H1 P4HB PA2G4 PABPC1 PAFAH1B1 PAFAH1B2 PAFAH1B3 PAICS PALM2AKAP2 PAM PAMR1 PAPPA PARK7 PARVA PAWR PBDC1 PCBP1 PCBP2 PCMT1 PCNA PCNP PCOLCE PCOLCE2 PCSK1N PCSK9 PDAP1 PDCD5 PDCD6IP PDGFD PDIA3 PDIA4 PDIA6 PDLIM1 PDLIM5 PDXK PEA15 PEBP1 PEPD PFAS PFDN2 PFDN4 PFDN5 PFDN6 PFKP PFN1 PGAM1 PGD PGK1 PGLS PGM1 PGM2 PGP PHPT1 PICALM PIN4 PIR PITPNB PKM PLAU PLAUR PLEC PLIN3 PLOD1 PLOD2 PLOD3 PLS1 PLS3 PLTP PNP POLR2H POSTN PPA1 PPIA PPIB PPM1G PPME1 PPP1CA PPP2CA PPP2R1A PPP2R2A PPP3CA PPP6C PPT1 PRCP PRDX1 PRDX2 PRDX3 PRDX5 PRDX6 PRELP PREP PRKCSH PRKDC PRMT1 PROCR PROS1 PRPF19 PRPS1 PRSS23 PSAP PSAT1 PSMA1 PSMA2 PSMA3 PSMA4 PSMA5 PSMA6 PSMA7 PSMB1 PSMB2 PSMB3 PSMB4 PSMB5 PSMB6 PSMB7 PSMC1 PSMC2 PSMC3 PSMC4 PSMC5 PSMC6 PSMD1 PSMD10 PSMD11 PSMD12 PSMD13 PSMD14 PSMD2 PSMD3 PSMD5 PSMD6 PSMD7 PSMD9 PSME1 PSME2 PSME3 PTBP1 PTGES3 PTGR1 PTMA PTMS PTPA PTPRF PTPRK PTX3 PUF60 PVR PXDN PYCARD PYGB PYGL QDPR QPCT QSOX1 QSOX2 RAB11B RAB1A RAB2A RACK1 RAD23B RAN RANBP1 RANGAP1 RARRES1 RARS1 RBBP4 RBBP7 RBBP9 RBM3 RBM8A RBMX RBP4 RCN1 RCN2 RDX RECQL REXO2 RNASE4 RNASET2 RNH1 RNPEP ROCK2 RPA1 RPL10A RPL11 RPL12 RPL13 RPL5 RPL7A RPLP0 RPLP1 RPLP2 RPS11 RPS12 RPS16 RPS21 RPS27A RPS28 RPS3 RPS3A RPS4X RPS5 RPS9 RPSA RRBP1 RRM1 RSU1 RTN4 RTRAF RUVBL1 RUVBL2 S100A10 S100A11 S100A13 S100A16 S100A4 S100A6 SAE1 SCG2 SCRN1 SDC1 SDC4 SDCBP SDF4 SEC13 SEC23A SEC23B SEC24C SEC31A SEMA3A SEMA3C SEMA4B SEMA7A SEPHS1 SERBP1 SERPINB1 SERPINE1 SERPINE2 SERPINF1 SERPING1 SERPINH1 SERPINI1 SET SF1 SF3B1 SF3B2 SF3B3 SF3B4 SFN SFPQ SFRP1 SGTA SH3BGRL SH3BGRL3 SIL1 SKP1 SLC38A10 SLC39A10 SLC3A2 SMC2 SMC4 SMS SND1 SNRNP200 SNX2 SNX6 SOD1 SOD3 SORL1 SPAG9 SPARC SPINT2 SPOCK1 SPON2 SPP1 SPR SPTAN1 SPTBN1 SQSTM1 SRGN SRP9 SRPX SRPX2 SRXN1 SSB SSC5D ST13 ST6GAL2 STAM STAT1 STAT3 STC1 STC2 STIP1 STMN1 STRAP SUGT1 SUMF2 SUMO1 SUMO2 SUPT16H SVEP1 SYNCRIP TAGLN TAGLN2 TALDO1 TARDBP TARS1 TBCA TBCB TCEA1 TCP1 TFG TFPI TFRC TGFB1 TGFB2 TGFBI TGM2 TGOLN2 THBS1 THBS2 THUMPD1 TIGAR TIMP1 TIMP2 TIMP4 TIPRL TKT TLN1 TMEM132A TMOD3 TMPO TMSB10 TMSB4X TNC TNFAIP2 TNFAIP6 TNFRSF11B TNFRSF12A TNPO1 TNS3 TNXB TOR1B TP53I3 TPD52 TPD52L2 TPI1 TPM1 TPM3 TPM4 TPP1 TPR TPT1 TRIM16 TRIM28 TSKU TSN TSNAX TTLL12 TUBA1A TUBA1B TUBA1C TUBA4A TUBB TUBB3 TUBB4A TUBB4B TUBB6 TUBB8 TWF1 TWF2 TWSG1 TXN TXNDC12 TXNDC15 TXNDC17 TXNDC5 TXNL1 TXNRD1 UBA1 UBA2 UBA3 UBAP2L UBE2A UBE2I UBE2L3 UBE2N UBE2V1 UBE2V2 UBLCP1 UBQLN1 UCHL1 UCHL3 UFM1 UGDH UGP2 UQCRH USO1 USP14 USP5 USP7 USP9X VAPA VARS1 VASN VAT1 VBP1 VCAN VCL VCP VEGFC VIM VLDLR VPS26A VPS29 VPS35 WARS1 WASHC2C WDR1 XPO1 XRCC5 XRCC6 YARS1 YKT6 YWHAB YWHAE YWHAG YWHAH YWHAQ YWHAZ ZNF428 ZPR1 ZYX
